Paper: PMC8021918
Gene lists read by software from the paper's tables and supplementary files (Rummagene). Names were converted to human gene symbols, whatever the organism studied; row order is not kept.

Column: DataSheet_1.xlsx-MM-MC_vs_HD-MC_-_Up-Gene_Symbol
Caption: markers (CD45, CD34, CD14, and HLA-DR), and there was no difference between groups ( **Supplementary Figures 1**)  Click here for additional data file
Genes (66): ACAA2, ACAT1, ALDH1L2, ATP5F1B, ATP5ME, ATP5MG, ATP5PD, ATP5PO, CAP1, CNPY2, COX5B, DDOST, DECR1, DEFA3, ECI1, EEF1B2, ENO1, ERP29, EVI2B, FCER2, FKBP2, GNB2, GSN, H1-4, H1-5, H2AC12, H2BC12, H2BC21, HNRNPA2B1, HNRNPU, HSPA5, HSPA9, HSPD1, HYOU1, ICAM1, IDH3A, JCHAIN, LAMTOR5, LGALS1, LMAN1, MZB1, NPM1, OGDH, PDCD6IP, PDIA4, PEPD, PLAC8, PRDX1, PRDX4, RHOG, RPL11, RPL12, RPL6, RPL7, RPN1, RPS19, RRBP1, SDF2L1, TALDO1, TIMM8A, TUBB, TUBB4B, TUFM, UGGT1, VIM, XRCC5

Column: DataSheet_1.xlsx-MM-MC_vs_HD-MC_-_Down-Gene_Symbol
Caption: markers (CD45, CD34, CD14, and HLA-DR), and there was no difference between groups ( **Supplementary Figures 1**)  Click here for additional data file
Genes (9): CAMP, CAT, HBB, HP, LCN2, PSME1, PSME2, S100A8, S100A9
